Source: Rummagene, which extracts columns of genes from supplementary tables. Genes are given as human symbols even where the study used another organism, and not in the table's order.

Genes (5): ACTN4, FAM120A, FUT8, H4C5, KIAA1549L
Column: 13046_2020_1556_MOESM4_ESM.docx-0-Genesymbol
Caption: A total of 8**2**  Additional file 4: Table S2. Dysregulated circRNAs in lung adenocarcinoma tissues compared with adjacent normal tissues

Paper: PMC7132982
